Paper: PMC9986671 (part 39 of 57)
Source: Rummagene, which extracts columns of genes from supplementary tables. Genes are given as human symbols even where the study used another organism, and not in the table's order.

Column: 41598_2023_30892_MOESM3_ESM.xlsx-GSE48350-Unnamed_300
Caption: infection (Fig. 1a and Supplementary 1). Pathway Analysis of upregulated genes showed AGE-RAGE and p5**3**  Supplementary Information 3
Genes (38): ACAD9 ACOT13 ALG11 ARMC1 ARMC7 BNIP2 BPTF BTG1 COMMD7 COPS2 DCAKD DHDDS EXOC1 GEMIN7 GNG2 GNG5 IFT38 KDM4A LEMD3 MED4 MKKS MTDH NFYC NXPH2 PHF21A POLD2 RALGPS1 RBM15 TATDN1 TATDN3 TIMM9 TUBB6 UBXN10 VPS16 VPS29 WDR25 WDR44 YIPF3

Column: 41598_2023_30892_MOESM3_ESM.xlsx-GSE48350-Unnamed_301
Caption: infection (Fig. 1a and Supplementary 1). Pathway Analysis of upregulated genes showed AGE-RAGE and p5**3**  Supplementary Information 3
Genes (38): AIFM1 AK8 ARMC8 BLOC1S6 BNIP1 C1RL CHCHD2 COPS8 DCAKD ERICH1 FAHD1 GNAQ GTPBP1 HNRNPU IVNS1ABP KCTD5 MINK1 MMD MRE11 NAA50 ORMDL1 PARD3 PDPK1 PHF7 PTK2B RAB31 RAP2A RNF138 RNF19A SDHC SEL1L TDG TES TMEM259 TSNARE1 USO1 WDR25 ZNF740

Column: 41598_2023_30892_MOESM3_ESM.xlsx-GSE48350-Unnamed_302
Caption: infection (Fig. 1a and Supplementary 1). Pathway Analysis of upregulated genes showed AGE-RAGE and p5**3**  Supplementary Information 3
Genes (38): CACNA1D CLPP COX6B1 DCAKD DNAJB11 DTD2 GLRX5 GNAS GTPBP2 HNRNPR IL6R KAT6B KAZALD1 KLC2 LDHA MAP3K12 MED7 MFAP1 MPC2 MPST MRTFA MTG2 ODAD3 PEX10 PPME1 PRELID1 PRPF40A PTK2B RAD51C RPP14 SDHD SMG5 STMN3 SWT1 TFE3 TRA2B USO1 WDR20

Column: 41598_2023_30892_MOESM3_ESM.xlsx-GSE48350-Unnamed_303
Caption: infection (Fig. 1a and Supplementary 1). Pathway Analysis of upregulated genes showed AGE-RAGE and p5**3**  Supplementary Information 3
Genes (38): ATG12 ATP6AP2 CACNA1E CFAP20 DHDDS EXOC8 FAM120A GPATCH4 H2AC6 KAT6A MAP1B MINK1 MPZ MSANTD4 NABP1 NFATC3 NFX1 NTHL1 OGA OXLD1 PCLAF PEX1 PHOSPHO2-KLHL23 SDHB SF3A1 SPTY2D1 SREBF2 SVIP TBC1D25 TMED10 TMEM208 TRDMT1 UBE2G2 UBL5 UBR5 WDR81 ZNF326 ZNF770

Column: 41598_2023_30892_MOESM3_ESM.xlsx-GSE48350-Unnamed_304
Caption: infection (Fig. 1a and Supplementary 1). Pathway Analysis of upregulated genes showed AGE-RAGE and p5**3**  Supplementary Information 3
Genes (37): ABL1 ANAPC13 BLOC1S3 BMPR2 BNIP2 BRD3 CTU2 CWC22 DNAJA2 ETV4 GPATCH3 HMGN2 HNRNPH1 MCHR1 MICOS10 MKRN3 MRTFA NLE1 PHIP PLAA PPP1R2 PRRC2C RER1 RPP14 SARNP SCAF4 SUOX SYP TIMM8B TMEM256 TMEM259 TOMM34 TTC14 UBE2B VMP1 WDR81 WDR89

Column: 41598_2023_30892_MOESM3_ESM.xlsx-GSE48350-Unnamed_305
Caption: infection (Fig. 1a and Supplementary 1). Pathway Analysis of upregulated genes showed AGE-RAGE and p5**3**  Supplementary Information 3
Genes (38): ACOX3 ASH1L ASXL2 CACNA1H CHURC1 COMMD7 CTBP1 DCAF5 HNRNPUL1 KBTBD6 KLHL12 MAPK1 MCM7 MICOS10 NR1D2 PARD3 PHLDA3 PIK3IP1 PPIH PPP1R7 PRR11 PSPC1 RAP2A RHBDD3 RNF170 RRM1 SERGEF SLC30A1 SLU7 TCTA TIMM8B TM9SF2 TPI1 TRAPPC11 TTC38 VMP1 VPS11 YWHAZ

Column: 41598_2023_30892_MOESM3_ESM.xlsx-GSE48350-Unnamed_306
Caption: infection (Fig. 1a and Supplementary 1). Pathway Analysis of upregulated genes showed AGE-RAGE and p5**3**  Supplementary Information 3
Genes (37): ARHGEF9 CMSS1 EEF1D ETV5 FKBP3 GAR1 GLS HEATR5B HMGA1 IFT46 ITFG1 KANSL3 LSM14B LZTFL1 MAP1B MAPK6 MCM8 NAPA PA2G4 PLAA PLD3 PPIG PPP1R7 PRKDC PRR13 RAB6B SMC3 TAF13 TARDBP TLE4 TM9SF1 TMEM242 TMEM38A TMX2 TTC13 UBN1 VEZT

Column: 41598_2023_30892_MOESM3_ESM.xlsx-GSE48350-Unnamed_307
Caption: infection (Fig. 1a and Supplementary 1). Pathway Analysis of upregulated genes showed AGE-RAGE and p5**3**  Supplementary Information 3
Genes (39): ADPRM ANAPC15 AP1M1 ARHGEF1 BRINP2 CKB COQ10B DCAF4 ELMO2 FKBP5 GAN GEN1 HNRNPUL1 NEDD4L NME1-NME2 NUP88 PFDN4 PHC3 PJA2 PLEKHO2 PNKD PPIE PRR5 RAF1 RBM39 RBM42 RNF6 RRP9 SGSM2 SLC43A2 SRP19 TCERG1 TRMT5 TTC17 TTC19 UBE2A UBN2 USP7 ZC3H3

Column: 41598_2023_30892_MOESM3_ESM.xlsx-GSE48350-Unnamed_308
Caption: infection (Fig. 1a and Supplementary 1). Pathway Analysis of upregulated genes showed AGE-RAGE and p5**3**  Supplementary Information 3
Genes (37): BRINP1 CCNB1 CSDE1 DNAJC14 GART GSK3A HNRNPA2B1 HNRNPM HOMEZ KAT2A KGD4 KIAA1191 LIG4 LPCAT3 MAP2K2 MPND NRBF2 PABIR2 PAIP1 PHB2 PITPNA PPIA PPIH RNF4 SFPQ SINHCAF SKA2 SLAIN2 SMUG1 SNRPB SPATA2L TMEM259 UBN1 UFM1 UFSP2 VPS28 WARS2

Column: 41598_2023_30892_MOESM3_ESM.xlsx-GSE48350-Unnamed_309
Caption: infection (Fig. 1a and Supplementary 1). Pathway Analysis of upregulated genes showed AGE-RAGE and p5**3**  Supplementary Information 3
Genes (38): ANKRD44 ATP6V0C CANX CBFB CDKN2D DDX3X GALE GNPTG HDGF HEATR5B HMOX2 JDP2 LRIF1 NDUFA11 NMRAL1 NPHP3 OSBPL6 OXLD1 PAIP1 PDCD2L PNKD PPID PPIG PRDM11 RBM48 RELCH RLIM RO60 SDHC SLIRP SMC4 TBC1D13 TOGARAM1 TUT7 WDR70 XIAP ZC3H6 ZNF391

Column: 41598_2023_30892_MOESM3_ESM.xlsx-GSE48350-Unnamed_310
Caption: infection (Fig. 1a and Supplementary 1). Pathway Analysis of upregulated genes showed AGE-RAGE and p5**3**  Supplementary Information 3
Genes (36): ARPC5L BLOC1S3 CAMTA1 CARM1 CDKN2C CEP95 CHD9 CLK1 CXCR4 DCAF6 DVL3 DYRK1B EDC3 GOSR2 H2BC5 HNRNPD KIDINS220 NXPH1 OTUB2 PRDM15 RAD1 RHOQ RPS6KA3 SAMSN1 TAX1BP1 TBC1D19 TBC1D23 TIMM9 TMEM165 TNIP1 TRAPPC9 VCP VPS16 WRNIP1 ZNF764 ZWILCH

Column: 41598_2023_30892_MOESM3_ESM.xlsx-GSE48350-Unnamed_311
Caption: infection (Fig. 1a and Supplementary 1). Pathway Analysis of upregulated genes showed AGE-RAGE and p5**3**  Supplementary Information 3
Genes (37): ANAPC11 CYC1 DAB1 DPM2 ELP2 ELP6 FAM131A FAM149A GLS GPATCH4 HIRA ISOC2 LTB4R2 MAD2L1 NAA50 NDUFB10 OSBPL8 PABPC1 PEBP1 PNPO PPT1 PRR3 RAP1GDS1 RBM8A RPS6KA5 RRBP1 SLC43A2 SMC1A TAF5 TM9SF3 TMEM203 TSG101 TSNARE1 TUBB6 UBE2W USO1 VPS35

Column: 41598_2023_30892_MOESM3_ESM.xlsx-GSE48350-Unnamed_312
Caption: infection (Fig. 1a and Supplementary 1). Pathway Analysis of upregulated genes showed AGE-RAGE and p5**3**  Supplementary Information 3
Genes (38): ANKLE2 ARHGEF7 BCL2 COX10 DNAAF3 DNAJC7 EIF2B3 ELP3 FAM171A1 H2AC6 HBP1 HMCES JADE1 KAT6A MAP4K3 MAVS MTDH NDUFB10 NFIA PDK3 PHB2 PPP1R2 PRELID1 PRPF6 PSIP1 RAF1 RNF6 RRBP1 RRP1 RRP9 SEL1L SPTY2D1 TAF8 TMEM205 TOR1AIP2 UBE2B UQCR11 ZSCAN12

Column: 41598_2023_30892_MOESM3_ESM.xlsx-GSE48350-Unnamed_313
Caption: infection (Fig. 1a and Supplementary 1). Pathway Analysis of upregulated genes showed AGE-RAGE and p5**3**  Supplementary Information 3
Genes (36): AGPAT1 ATG16L2 COX16 DDX10 ELK4 ELP5 EPRS1 FAM171A2 HTRA2 JADE2 LAMP2 LRFN4 MAML1 MAP3K3 MMS19 NAPA NOA1 PCIF1 PCYOX1L PPIA PPIH PPP1R7 PPP2CA PRDX5 PSPH RMDN3 RNF115 RNF138 RNF187 RTN4 SYT4 TDG TNFAIP3 TSLIG3C ZNF148 ZNF843

Column: 41598_2023_30892_MOESM3_ESM.xlsx-GSE48350-Unnamed_314
Caption: infection (Fig. 1a and Supplementary 1). Pathway Analysis of upregulated genes showed AGE-RAGE and p5**3**  Supplementary Information 3
Genes (36): ARL14EP BCL2 BNIP1 CAPRIN1 COX18 COX19 CPEB4 DELE1 DMAC1 DNAAF10 FKBP3 FOSB GET3 GTPBP2 IRF2BP2 KLHL12 KLHL21 LANCL2 NBR1 OSCP1 PAPOLA PDK2 RABGAP1 RBM15B RIC8B RNF4 SAMHD1 ST3GAL5 SYT3 TFG TIMM50 TRIAP1 UBN2 WDFY2 WDR12 WDR89

Column: 41598_2023_30892_MOESM3_ESM.xlsx-GSE48350-Unnamed_315
Caption: infection (Fig. 1a and Supplementary 1). Pathway Analysis of upregulated genes showed AGE-RAGE and p5**3**  Supplementary Information 3
Genes (36): ANKRD33B ATOH8 CDK5RAP1 CEP72 CHST11 DDX1 DNAI4 DROSHA ELP6 ESYT2 FAM3C FKBP5 GNB2 H2AC12 HMGCL KLHL22 LAMC1 LCLAT1 MCM4 MYC NBN NDUFB11 NR1D2 PAIP2 PDK1 PDS5A PGRMC1 PHB2 PHF20 PPID RRP36 SLC43A2 SYT1 WDR89 ZNF143 ZNF777

Column: 41598_2023_30892_MOESM3_ESM.xlsx-GSE48350-Unnamed_316
Caption: infection (Fig. 1a and Supplementary 1). Pathway Analysis of upregulated genes showed AGE-RAGE and p5**3**  Supplementary Information 3
Genes (35): ATP6V1A CASKIN2 CDKN2D CEP95 CHD3 CLTC CYTH2 DIABLO DNAJC27 DOLK GLS GNB1 GTPBP1 HIPK3 HNRNPL LBH LUC7L MAD2L1 NOTCH2 NSRP1 PAIP2 PCIF1 PDLIM5 PGRMC2 PODNL1 RAB5A RPL36A-HNRNPH2 RREB1 SRRM2 ST3GAL2 STX18 TLE1 TMEM208 WRNIP1 ZNF142

Column: 41598_2023_30892_MOESM3_ESM.xlsx-GSE48350-Unnamed_317
Caption: infection (Fig. 1a and Supplementary 1). Pathway Analysis of upregulated genes showed AGE-RAGE and p5**3**  Supplementary Information 3
Genes (37): ARRDC4 CDIPT CEP95 CFL1 CHD2 CNOT10 CSNK1A1 CUX1 DDX1 DIMT1 ELK4 FKBP2 GPALPP1 GRK6 HDAC5 HMOX2 HNRNPK KLHL24 NKX2-2 NUP93 OPA1 OTUD4 PLEKHM3 PTK2B RAB40B RPGRIP1L SELENOI SF3B1 SMC4 TMEM242 TPM3 TUT7 UBE2N VPS35 WASHC4 WDR11 ZFP36L2

Column: 41598_2023_30892_MOESM3_ESM.xlsx-GSE48350-Unnamed_318
Caption: infection (Fig. 1a and Supplementary 1). Pathway Analysis of upregulated genes showed AGE-RAGE and p5**3**  Supplementary Information 3
Genes (36): AFF4 ANKRD16 ARMC1 BARD1 BRD4 CAMTA1 CAND1 CAPN15 CFAP20 CHM CLK4 COPA CPT1A CYLD DDX18 GNAI3 HDAC3 HNRNPF HTRA2 INHBB MAP2K1 METTL6 NABP1 NME1-NME2 PARK7 PCMT1 PRELID1 PRPF4 RALGAPA2 SLC30A5 TACO1 TLK1 TTC14 UBB WDR18 ZNF771

Column: 41598_2023_30892_MOESM3_ESM.xlsx-GSE48350-Unnamed_319
Caption: infection (Fig. 1a and Supplementary 1). Pathway Analysis of upregulated genes showed AGE-RAGE and p5**3**  Supplementary Information 3
Genes (35): ANKHD1 ANKRD11 ARL14EP ARRDC2 CLASP2 CSNK1A1 DHDDS DNAAF2 ELK4 EXOSC7 FKBPL GSS H2BC5 HNRNPD HNRNPK NDUFC2-KCTD14 NUB1 PHTF1 PLD3 PLEKHF2 PSMD13 RAB40C RNASEH1 SPPL2A SYT7 TBC1D13 TBL1X TIMM8B TMEM186 TNPO1 UBA1 VPS18 VRK1 WDR59 ZC2HC1A

Column: 41598_2023_30892_MOESM3_ESM.xlsx-GSE48350-Unnamed_320
Caption: infection (Fig. 1a and Supplementary 1). Pathway Analysis of upregulated genes showed AGE-RAGE and p5**3**  Supplementary Information 3
Genes (34): AFAP1L2 AK3 ANXA6 BMPR2 CIB2 COPB2 ELP2 GNAO1 GRK6 HNRNPD HOMER1 IGBP1 IGF2R IPO7 KIDINS220 MAP4K3 MYH10 PABIR1 PABPN1 PCNP PHACTR4 PPP1R9B PPT1 RNF114 RNF41 TCF3 TMEM242 TTC13 UBA6 UBE2V2 USP5 VPS4B WDR74 WDR81

Column: 41598_2023_30892_MOESM3_ESM.xlsx-GSE48350-Unnamed_321
Caption: infection (Fig. 1a and Supplementary 1). Pathway Analysis of upregulated genes showed AGE-RAGE and p5**3**  Supplementary Information 3
Genes (36): AHI1 CEP83 COX11 CPQ DNAAF10 DNMT3A GCLM GSTCD HMBS HUS1 IPO4 ISG20 ISOC2 JADE2 KLC1 MAP3K3 MNT MORF4L1 MYH10 NFATC2 OGDH POLD2 POLR1G PPIH RALGAPA2 STARD13 TCF7L2 TFG TIMM50 TTC17 TUBB4B UBE2Q1 USP53 VPS4A ZNF367 ZNF837

Column: 41598_2023_30892_MOESM3_ESM.xlsx-GSE48350-Unnamed_322
Caption: infection (Fig. 1a and Supplementary 1). Pathway Analysis of upregulated genes showed AGE-RAGE and p5**3**  Supplementary Information 3
Genes (36): COX17 DNAJB9 DROSHA DYRK1A FGF14 GANC GEMIN7 HBP1 ILF3 KLHDC10 KNSTRN LUC7L MMS19 MYO18A NFATC1 NFATC4 PGRMC2 PI4K2A PPP1CC PRXL2A PSAP QSER1 RANBP9 SELENOT SMUG1 TAF15 TATDN2 TMEM185B UBE2F UBE2S VCPIP1 VSTM2L WDR13 WDR5 WDR90 ZC3H10

Column: 41598_2023_30892_MOESM3_ESM.xlsx-GSE48350-Unnamed_323
Caption: infection (Fig. 1a and Supplementary 1). Pathway Analysis of upregulated genes showed AGE-RAGE and p5**3**  Supplementary Information 3
Genes (35): ARHGEF12 ARID3B ARMC1 CCND2 CDC7 CEP95 CLUH COBL COX10 COX6C COX7A2 DYRK1B EXOSC9 GNB2 GTPBP4 HNRNPC LSM14A LUC7L MCL1 MZT1 PDS5A PODNL1 POU6F1 PPIA PTK2B SLC22A5 SYT5 TEX9 TNPO1 UBXN10 UFM1 WDR13 YARS1 ZNF397 ZNF740

Column: 41598_2023_30892_MOESM3_ESM.xlsx-GSE48350-Unnamed_324
Caption: infection (Fig. 1a and Supplementary 1). Pathway Analysis of upregulated genes showed AGE-RAGE and p5**3**  Supplementary Information 3
Genes (36): ANAPC15 ATG12 CEP89 CFAP20 CFL1 COPZ1 COX20 CPSF6 CSTF3 DNAJC27 DNAJC3 ELP6 ETV3 FARSB FDX2 FMNL2 GALE GRHL1 HNRNPL IFT27 LEMD3 LMO4 NUCLEOLIN ORMDL3 OSBPL8 PPID RTTN SLC16A14 SLC35A2 STK4 TFDP2 UBE2B UBE2I UVSSA WDR81 YARS1

Column: 41598_2023_30892_MOESM3_ESM.xlsx-GSE48350-Unnamed_325
Caption: infection (Fig. 1a and Supplementary 1). Pathway Analysis of upregulated genes showed AGE-RAGE and p5**3**  Supplementary Information 3
Genes (37): ADPRM ARMC7 ASXL1 BMPR1A CBX5 COP1 DDX50 DIABLO DNAJC2 DNAJC6 ELOC GALK2 HNRNPM MAP2K4 NUP155 PCIF1 PEX13 PHF20 POLE3 PRKDC RBM39 RPL24 SETD5 SLC30A5 SLC66A1 SNRPE STXBP2 SUPT6H TADA2A TAF6L TAF8 TMEM127 TOM1L2 TRAPPC1 UBE2I VPS18 ZNF33A

Column: 41598_2023_30892_MOESM3_ESM.xlsx-GSE48350-Unnamed_326
Caption: infection (Fig. 1a and Supplementary 1). Pathway Analysis of upregulated genes showed AGE-RAGE and p5**3**  Supplementary Information 3
Genes (37): BLOC1S3 CASK CBX4 CCT4 CDK9 CHCHD10 CSTF2 CYP20A1 DDX18 DNAJA3 DNAJC1 DYRK3 EMG1 EP400 ERH EXOC1 FAHD1 FOSB GTPBP4 HNRNPD HP1BP3 MORF4L1 NOS1AP PAXBP1 PCIF1 PHF20 RGP1 SERPINI1 SLIRP TAF4B TTC38 UBA6 UBE2B USP7 VPS25 WASHC4 YME1L1

Column: 41598_2023_30892_MOESM3_ESM.xlsx-GSE48350-Unnamed_327
Caption: infection (Fig. 1a and Supplementary 1). Pathway Analysis of upregulated genes showed AGE-RAGE and p5**3**  Supplementary Information 3
Genes (34): ADCK2 AP4B1 CBX3 CLPP CNRIP1 COX11 COX18 CPEB3 CYRIB DAGLB DDX3X GFI1B GLOD4 GRN ITPA KRI1 LAMTOR4 MAP2K1 MAP3K3 MORF4L2 NUP88 OCRL P4HA1 PJA2 PRR11 PSIP1 SAPCD2 SNRPB SNTB2 TAF13 TASP1 TIMM44 WDR74 ZNF397

Column: 41598_2023_30892_MOESM3_ESM.xlsx-GSE48350-Unnamed_328
Caption: infection (Fig. 1a and Supplementary 1). Pathway Analysis of upregulated genes showed AGE-RAGE and p5**3**  Supplementary Information 3
Genes (36): ANAPC15 ANKHD1 ANKRD11 ANKRD13D ATP2A2 C1QTNF6 CEP89 CREB3 CTH CYC1 DDX1 DDX10 DELE1 DPY19L4 DUS3L EIF4G2 FARS2 FKBP8 MAP2K2 MTFMT NDUFV1 NRSN2 PCIF1 RNF121 RTP1 SLC24A1 SLC30A1 SLC35F6 SPRYD3 ST3GAL3 SUOX TFDP2 TIMM9 TJAP1 UBE2A YWHAB

Column: 41598_2023_30892_MOESM3_ESM.xlsx-GSE48350-Unnamed_329
Caption: infection (Fig. 1a and Supplementary 1). Pathway Analysis of upregulated genes showed AGE-RAGE and p5**3**  Supplementary Information 3
Genes (36): AP4B1 ARHGEF10L ATP6V1D C2CD5 CHFR DRG1 ENSA FDFT1 FDPS FKBP3 GPATCH4 GTPBP8 HMGB1 HTRA2 KLHL24 KLHL7 MCEE MIB2 NOA1 OSER1 PARK7 PDIA6 PHB1 PHF1 PRDM15 PRR13 RCN2 RNF187 SYT7 TNFAIP3 TUSC2 UBE2W USO1 USP3 WBP2 WDR47

Column: 41598_2023_30892_MOESM3_ESM.xlsx-GSE48350-Unnamed_330
Caption: infection (Fig. 1a and Supplementary 1). Pathway Analysis of upregulated genes showed AGE-RAGE and p5**3**  Supplementary Information 3
Genes (35): ADAR ANAPC13 ARPP19 ATOSB AZIN1 C2CD2 CEP68 COX10 CPSF3 DENND1A DRG2 DYRK1A ESD FKBP2 GTPBP2 IGF2R LDB2 MPC2 MRM1 MSANTD4 NASP NAV3 NOS1AP PAN2 PITPNC1 PNKD PRPF4 RNF11 RNF19B RPF2 RRP12 TTC1 TTC4 WDR41 WDR59

Column: 41598_2023_30892_MOESM3_ESM.xlsx-GSE48350-Unnamed_331
Caption: infection (Fig. 1a and Supplementary 1). Pathway Analysis of upregulated genes showed AGE-RAGE and p5**3**  Supplementary Information 3
Genes (35): ABLIM1 ACBD5 AFF1 ALDH9A1 ANAPC11 ATG13 ATOSA COA3 CSRP2 DNPH1 ERCC1 GCLC GGH HASPIN HNRNPUL1 IRS2 ISG20 LEMD3 LYST MRE11 NEDD4 NUP50 PAPOLA PRKDC RTN4 SAMSN1 SELENOI SYT7 UBE2S VEZT WDR89 ZC3H10 ZC3H6 ZNF367 ZNF791

Column: 41598_2023_30892_MOESM3_ESM.xlsx-GSE48350-Unnamed_332
Caption: infection (Fig. 1a and Supplementary 1). Pathway Analysis of upregulated genes showed AGE-RAGE and p5**3**  Supplementary Information 3
Genes (36): AFF4 AIFM1 AP2B1 BLOC1S6 CEBPD COQ9 DNAJB6 ERCC2 GNB1 GPHN GTPBP1 HNRNPK IL9R LSP1 M6PR MAGI1 MORF4L1 MTG2 NASP NDUFAB1 NFKBIA NME1-NME2 NOLC1 ORC6 PHB2 PPP1R9B RPL10A RRP7A SSR4 TBL1XR1 TCERG1 TMEM169 UBE2T UBXN8 VTA1 WDR36

Column: 41598_2023_30892_MOESM3_ESM.xlsx-GSE48350-Unnamed_333
Caption: infection (Fig. 1a and Supplementary 1). Pathway Analysis of upregulated genes showed AGE-RAGE and p5**3**  Supplementary Information 3
Genes (33): ACSS1 AP3S1 APTX ATP5IF1 BCL7A CALB1 CCDC69 CCNB1 COPS3 EIF2S3 GET3 GPX4 GTPBP4 HNRNPC MAP2K2 MKRN1 MORF4L2 NMRAL1 ORC3 PPP3R1 PSPC1 RANGRF RBM3 RHBDD1 RUMY1 SKIC8 TEAD2 TMED3 TRIP10 UBE2S UVSSA WDR70 ZFP36

Column: 41598_2023_30892_MOESM3_ESM.xlsx-GSE48350-Unnamed_334
Caption: infection (Fig. 1a and Supplementary 1). Pathway Analysis of upregulated genes showed AGE-RAGE and p5**3**  Supplementary Information 3
Genes (32): ANGPT1 ATG12 CASS4 COPZ1 DNMT3A EI24 FKBP3 FKBPL GNL2 MAEA MCM7 NTHL1 PHF14 PLEC R3HDM1 RELL1 RIC8B RNASEH1 RRP9 SLC35B4 SLC52A2 TEAD3 TMEM222 TOMM5 UBE2N UBE2Q1 UBE2T UBN1 UBR5 YIF1A ZNF365 ZNF800

Column: 41598_2023_30892_MOESM3_ESM.xlsx-GSE48350-Unnamed_335
Caption: infection (Fig. 1a and Supplementary 1). Pathway Analysis of upregulated genes showed AGE-RAGE and p5**3**  Supplementary Information 3
Genes (35): ABHD11 ABHD16A AGPAT5 BLTP2 CEP89 CHMP2A CNOT10 COX10 EXOC4 FLCN GAR1 HDAC10 HS1BP3 IPPK LRRCC1 MRFAP1 NPTN PABIR2 SEMA4B TAB3 TAF6L TCF3 TMUB2 UBE2O UBL7 USP5 VPS26B VPS4A WDFY2 WDR37 WDR70 WDR81 ZFP91 ZNF174 ZNF789

Column: 41598_2023_30892_MOESM3_ESM.xlsx-GSE48350-Unnamed_336
Caption: infection (Fig. 1a and Supplementary 1). Pathway Analysis of upregulated genes showed AGE-RAGE and p5**3**  Supplementary Information 3
Genes (36): BRWD1 CFLAR COX20 DACT3 DBP DDX23 DNAJC14 EDF1 ELMOD2 EXOC7 FKBP2 GTF3A HIF1A HMBS KIDINS220 LOXL3 MAML1 MIMS1 NFS1 PARP6 PLCG2 PLIN3 RASGEF1C RNF19A RPS14 RSRP1 SETD5 SYNE2 TAB2 TFG UBE2K VMP1 VPS16 YARS1 ZCCHC8 ZNF785

Column: 41598_2023_30892_MOESM3_ESM.xlsx-GSE48350-Unnamed_337
Caption: infection (Fig. 1a and Supplementary 1). Pathway Analysis of upregulated genes showed AGE-RAGE and p5**3**  Supplementary Information 3
Genes (35): ANAPC10 ANAPC15 ANKHD1 ATP6V1A BCKDHA CAAP1 CCDC90B CMSS1 COPE CUL4A DNAAF10 FAM149B1 GALK2 GATB GDAP1L1 GMEB1 HECTD2 HNRNPR MAP2K2 MCL1 NAA50 NABP1 NCOR2 NIPAL3 NUP155 PTP4A2 SAMHD1 SLC2A13 STRADA TCF3 TRO TTC23 VRK3 ZC3H7B ZSCAN12

Column: 41598_2023_30892_MOESM3_ESM.xlsx-GSE48350-Unnamed_338
Caption: infection (Fig. 1a and Supplementary 1). Pathway Analysis of upregulated genes showed AGE-RAGE and p5**3**  Supplementary Information 3
Genes (36): ADAR ADD3 ARFIP2 ARL14EP BTG1 CA4 COA3 COX20 EXOC4 GALNT10 GART GPAM GRN GSK3B GTF2F1 GTF2H1 LRP10 LSM14A MIMS1 MLST8 MSANTD4 NCKAP1L PARP2 PKM POLR2B PRKDC PSMD14 RBM15 RELCH RPP40 SIN3A SKA2 THNSL1 TMEM234 TNRC6B UBR4

Column: 41598_2023_30892_MOESM3_ESM.xlsx-GSE48350-Unnamed_339
Caption: infection (Fig. 1a and Supplementary 1). Pathway Analysis of upregulated genes showed AGE-RAGE and p5**3**  Supplementary Information 3
Genes (36): AGPAT3 CA8 CACNB1 CHCHD5 DNAJC7 ENO1 EXOC6 FANCC GRN GSK3A HMGA1 HSDL1 IFITM3 KLHL7 LDHA LSM14A MORF4L1 PHF20 PHTF2 PRELID1 PSMD13 RFC5 RPL10 SKIC8 SLC35G2 SRRM2 TBCE TIMM17B TNFAIP1 TUBB2B UBE2M UBR3 VPS16 VPS39 VPS54 WWP2

Column: 41598_2023_30892_MOESM3_ESM.xlsx-GSE48350-Unnamed_340
Caption: infection (Fig. 1a and Supplementary 1). Pathway Analysis of upregulated genes showed AGE-RAGE and p5**3**  Supplementary Information 3
Genes (36): ADSS2 AQP8 ARPP19 ATP6AP1 BLOC1S3 BTF3L4 CAND1 CAPRIN2 CDC123 CDK19 COX20 CTDSP2 CUEDC2 DCAF5 DDX49 FANCB GAS7 GPATCH11 HNRNPA2B1 IL6R LRPPRC PHF1 RAB30 RBM5 RFC3 RND2 SLC35G1 SLC35H1 SULT4A1 TIMM44 TMEM160 TTC23 TUBB2A UBR2 VPS18 ZNF384

Column: 41598_2023_30892_MOESM3_ESM.xlsx-GSE48350-Unnamed_341
Caption: infection (Fig. 1a and Supplementary 1). Pathway Analysis of upregulated genes showed AGE-RAGE and p5**3**  Supplementary Information 3
Genes (36): ANAPC10 AP4B1 AQP1 B4GALT1 CDADC1 COPS4 DDX18 DDX3X GALNT9 GTF2H5 HEATR5A HOMER1 HP1BP3 KAT6A KDM5A KDM6A LMO4 MTR ORC5 OTULINL PARP9 PNPLA3 RAB35 RAB40C RBM18 RNMT SFT2D2 SMOX TCTN3 TIMM10 TOR1AIP1 USE1 VPS11 WDR89 YOD1 ZNF384

Column: 41598_2023_30892_MOESM3_ESM.xlsx-GSE48350-Unnamed_342
Caption: infection (Fig. 1a and Supplementary 1). Pathway Analysis of upregulated genes showed AGE-RAGE and p5**3**  Supplementary Information 3
Genes (35): AMFR ATP5MC1 BLOC1S6 COPS3 DCAF4 DDX54 ESYT2 FAM219B FDX2 GAR1 GET3 GNG7 GOLGA4 GPN2 ISG20 MCAT NFX1 NUCLEOLIN ORC4 PGP PHTF2 PLIN3 PRKCH SCYL1 SSX2IP TCTN2 TIMM9 TM9SF3 TMOD3 TSEN15 TTC27 USE1 USP39 YWHAH ZFP36L1

Column: 41598_2023_30892_MOESM3_ESM.xlsx-GSE48350-Unnamed_343
Caption: infection (Fig. 1a and Supplementary 1). Pathway Analysis of upregulated genes showed AGE-RAGE and p5**3**  Supplementary Information 3
Genes (34): ARHGEF11 ATOH8 ATP2A2 ATP5MC1 BRD7 C1QTNF6 CABIN1 DNAJC25-GNG10 ETV1 FBXL17 FGGY GTF2A1 LDHA MAP3K12 MATN4 NVL OTUD4 PPP1R7 RAB35 RCL1 RPS6KA2 SMC1A TCTA TMEM222 TMEM242 TTC27 TTC7A USO1 USP47 VMA21 WDR27 WDR55 WDR74 ZNF837

Column: 41598_2023_30892_MOESM3_ESM.xlsx-GSE48350-Unnamed_344
Caption: infection (Fig. 1a and Supplementary 1). Pathway Analysis of upregulated genes showed AGE-RAGE and p5**3**  Supplementary Information 3
Genes (36): ANKRD54 ATG13 DBI DCAF7 DYNLT1 EI24 ENTR1 FBXL14 FIBP GLRX3 GNPTG GOLGA8A GPR158 IFT52 KCTD5 LAMTOR1 MKNK2 MTHFD2L NTHL1 ORC3 OTUD5 PHIP RNMT RPS6KA1 SNAPC3 SPTY2D1 SRGN TFDP1 TIMM17B TMEM222 UBE2S UTP18 ZMAT1 ZNF142 ZNF367 ZNF771

Column: 41598_2023_30892_MOESM3_ESM.xlsx-GSE48350-Unnamed_345
Caption: infection (Fig. 1a and Supplementary 1). Pathway Analysis of upregulated genes showed AGE-RAGE and p5**3**  Supplementary Information 3
Genes (35): BLOC1S3 BNIP2 BRD4 BTRC CEP68 CHD2 DDX54 DDX56 DNAJC7 DPP8 GANC GLRX5 GLS H1-2 HNRNPD HNRNPF IFNAR1 LAMTOR4 LASP1 METTL21A NABP1 OSCP1 PEX7 PNO1 RAB10 RPL18 SRP19 STXBP3 TCTA TMEM107 TMEM223 TPR TUFM WBP4 ZDHHC23

Column: 41598_2023_30892_MOESM3_ESM.xlsx-GSE48350-Unnamed_346
Caption: infection (Fig. 1a and Supplementary 1). Pathway Analysis of upregulated genes showed AGE-RAGE and p5**3**  Supplementary Information 3
Genes (35): ARFRP1 ASXL2 ATOSB ATP5MC2 BPTF CDC6 CEP104 CSTF3 DDX56 DPCD EHBP1L1 ELMOD2 GAR1 GLUL GMPPA GTPBP4 HNRNPC IFT57 LAMTOR3 MASTL MCM7 MKKS MKS1 NAV2 POLR1E PRDM4 RBFA RELCH RRM1 SNRNP25 TAF4B UBR5 VGF ZNF101 ZNF341

Column: 41598_2023_30892_MOESM3_ESM.xlsx-GSE48350-Unnamed_347
Caption: infection (Fig. 1a and Supplementary 1). Pathway Analysis of upregulated genes showed AGE-RAGE and p5**3**  Supplementary Information 3
Genes (35): AFF4 ATG12 ATP6AP1 CEP95 CYCS EEF1AKMT3 EEF1D ETV3 FARSA FARSB FKBP2 GPCPD1 GPN1 ICE2 IFNAR1 IL21R KLHDC10 LAMTOR5 LIAS MCM8 MKKS NPTN NRBF2 PRXL2B PURA RBM15 SLC11A2 SNRPA1 SWT1 TBC1D24 TERF1 TPK1 VEZT YTHDF2 ZNF789

Column: 41598_2023_30892_MOESM3_ESM.xlsx-GSE48350-Unnamed_348
Caption: infection (Fig. 1a and Supplementary 1). Pathway Analysis of upregulated genes showed AGE-RAGE and p5**3**  Supplementary Information 3
Genes (34): ACKR3 ACTA1 AFF1 ARMC1 ATP6AP1 BTG1 CBFB CKB CUL7 DNAJB9 EMC1 FMR1 GPCPD1 GSR GTF2A1 H1-2 HYCC2 ITPA MCL1 NDUFS6 ODAD3 PANK2 PDPK1 RER1 RTTN SELENOP STRIP1 TUBB4B UBA1 UBE2F UBN1 ZC3H3 ZFAND5 ZNF384

Column: 41598_2023_30892_MOESM3_ESM.xlsx-GSE48350-Unnamed_349
Caption: infection (Fig. 1a and Supplementary 1). Pathway Analysis of upregulated genes showed AGE-RAGE and p5**3**  Supplementary Information 3
Genes (35): ADPRM ARPC1B CAAP1 COQ10B COX20 DCAKD EMC3 FECH GATB HIPK1 HOMER1 INSIG2 IVNS1ABP MAN1B1 MRTFB MYOD1 NAA35 OSBPL8 PAIP2 PANK3 PHF23 POLR2L PXK RNF19B RNF34 RUNX3 SCFD1 SNTB2 TMEM222 TTC31 UTP18 VPS35 WDR55 ZC3H6 ZNF346

Column: 41598_2023_30892_MOESM3_ESM.xlsx-GSE48350-Unnamed_350
Caption: infection (Fig. 1a and Supplementary 1). Pathway Analysis of upregulated genes showed AGE-RAGE and p5**3**  Supplementary Information 3
Genes (34): AFG3L2 AK3 AKIRIN2 ARID1B BLTP2 CBLB COPZ1 CYFIP2 DCTN5 DTWD1 FIG4 GINS1 GLRX5 GNPTG IPO7 LDLR LUZP1 MPV17 MRTFA NDRG3 PDCD10 PHF23 RBKS SELENOI SMG8 SPAG9 TBC1D7 TXN2 UBR4 USP47 VPS25 YARS1 YWHAE ZNF341

Column: 41598_2023_30892_MOESM3_ESM.xlsx-GSE48350-Unnamed_351
Caption: infection (Fig. 1a and Supplementary 1). Pathway Analysis of upregulated genes showed AGE-RAGE and p5**3**  Supplementary Information 3
Genes (36): ANKLE2 BOLA3 CCND3 CFL1 CHMP5 CHTOP CLTB CRY2 CSTF1 EARS2 FCHSD2 FDPS GSR HNRNPK MKKS MRTFA MTO1 MTX2 MVK NDUFB10 NFIA PAIP1 PHB1 RAB1B RBM25 RBM4 RMDN3 RPS6KA4 SLC35A1 SYNGR3 TAF6L TTC31 UBL5 UBR1 WWP2 ZNF397

Column: 41598_2023_30892_MOESM3_ESM.xlsx-GSE48350-Unnamed_352
Caption: infection (Fig. 1a and Supplementary 1). Pathway Analysis of upregulated genes showed AGE-RAGE and p5**3**  Supplementary Information 3
Genes (35): ACOT8 AKIRIN1 ALS2 ANAPC13 ATP6V1B2 CBX4 CDKN2D CLPB CLTA CREB1 DCTN5 DDX3X DHRS3 DIABLO DYNC2I1 ELP2 EVI5L FBXL15 GALT H2AX KATNIP KIF5C KLC1 MCEE MTF1 NFYB NR1D2 OXLD1 PCYOX1L RBM15 RPS6KA3 SLC39A8 SPRED1 TULP3 ZFPM2

Column: 41598_2023_30892_MOESM3_ESM.xlsx-GSE48350-Unnamed_353
Caption: infection (Fig. 1a and Supplementary 1). Pathway Analysis of upregulated genes showed AGE-RAGE and p5**3**  Supplementary Information 3
Genes (36): ACOX3 ANAPC15 ARPC5L ATP5PB BAG5 BTF3L4 CHD9 CLN6 COA1 DDX11 DDX24 EEF1D EXOC4 FARS2 H2AZ2 HMGN2 HNRNPF HNRNPL KHSRP KTN1 LAGE3 LAMTOR4 NAA35 NFYC ORC6 PDK3 PNRC2 RARS1 RER1 SLC35E1 TNPO2 TRPV2 TUBB4B UBE2Q1 ZFPM1 ZNF341

Column: 41598_2023_30892_MOESM3_ESM.xlsx-GSE48350-Unnamed_354
Caption: infection (Fig. 1a and Supplementary 1). Pathway Analysis of upregulated genes showed AGE-RAGE and p5**3**  Supplementary Information 3
Genes (36): ANKRD13A ASXL1 CKAP5 COA7 COPS4 CRY2 CYTH3 DDRGK1 ETV5 FAM174A FGGY H1-2 HIPK2 HNRNPD HNRNPK HTRA2 IFT46 INA LUC7L3 MACF1 MRM1 MTG2 NUCB2 PDP2 PIH1D1 PINX1 PLIN3 PRKDC RAPH1 SFSWAP SMU1 TBCC TRIM8 WDR12 YOD1 YTHDF2

Column: 41598_2023_30892_MOESM3_ESM.xlsx-GSE48350-Unnamed_355
Caption: infection (Fig. 1a and Supplementary 1). Pathway Analysis of upregulated genes showed AGE-RAGE and p5**3**  Supplementary Information 3
Genes (35): ANKRD39 AP1AR ATP6V1B2 COPS3 CRMP1 DDRGK1 DDX19A ENPP5 ETV5 FDX2 GART GLCE GYPC HMGCL HNRNPF KLF10 LUC7L2 MARCKS MCL1 MPHOSPH6 MTR OGDH PNISR PNKP RBBP9 RNF7 RPS29 RRP12 SKIC8 SLC1A4 STMN3 TJAP1 TM9SF2 VIRMA WDR18

Column: 41598_2023_30892_MOESM3_ESM.xlsx-GSE48350-Unnamed_356
Caption: infection (Fig. 1a and Supplementary 1). Pathway Analysis of upregulated genes showed AGE-RAGE and p5**3**  Supplementary Information 3
Genes (35): ACOX3 ADARB1 AGPAT1 BAHCC1 CHTOP COPS6 DDX41 DYRK1A GORASP2 HNRNPD KRR1 NDUFA13 NFIA P2RX5 PAAF1 PCGF3 POMP PTHLH RAD17 RNPC3 SFPQ TDRD3 TECPR1 TM2D2 TMEM243 TPR TRPM1 TSFM TXNL4B UBL7 VMA21 WDR25 WDR74 ZC3H10 ZNF839

Column: 41598_2023_30892_MOESM3_ESM.xlsx-GSE48350-Unnamed_357
Caption: infection (Fig. 1a and Supplementary 1). Pathway Analysis of upregulated genes showed AGE-RAGE and p5**3**  Supplementary Information 3
Genes (35): AP1M1 ARHGEF12 BLOC1S6 BLTP3A CEP152 CEP83 COPS5 CYP20A1 DNAJA2 DNPH1 EDF1 ELP5 ENO1 EXOC7 GNG4 GRK5 GRN GTPBP1 HBP1 INPP5A LSM7 MAN1B1 NAA35 NASP NFIB PABPN1 RAB3A RO60 RPAIN SELENOW SLC30A9 THOC6 TRAPPC6A USP19 WDR36

Column: 41598_2023_30892_MOESM3_ESM.xlsx-GSE48350-Unnamed_358
Caption: infection (Fig. 1a and Supplementary 1). Pathway Analysis of upregulated genes showed AGE-RAGE and p5**3**  Supplementary Information 3
Genes (35): ADARB2 ADRM1 AHCTF1 AKIRIN2 APBB1IP ARMCX3 ATAD2B ATG9B CCDC28B CDK12 CLEC2D DNA2 DNAJC3 FYRD1 GNB2 GTPBP3 HNRNPC IFT46 INPP5D ITGB1BP1 LRATD2 MAN2A1 MORN2 NTHL1 P4HA1 PLPBP SLIT1 SPTY2D1 TDG TRNAU1AP TTC27 TUBB4B WDR37 ZNF335 ZNF777

Column: 41598_2023_30892_MOESM3_ESM.xlsx-GSE48350-Unnamed_359
Caption: infection (Fig. 1a and Supplementary 1). Pathway Analysis of upregulated genes showed AGE-RAGE and p5**3**  Supplementary Information 3
Genes (33): APOLD1 BLOC1S3 BTG1 C2CD5 CASKIN2 CASS4 COPS8 CPEB4 CREB3 CYRIB DHRS3 DNAJC1 DOCK11 ELMOD2 EPRS1 EPS8L1 FAM120A GNG3 GPHN ITPKB KLF2 MAEA MED7 NAA38 NFIC OTUB2 SFSWAP SSU72 STXBP1 STXBP5 TMEM203 TOM1L2 VEZT

Column: 41598_2023_30892_MOESM3_ESM.xlsx-GSE48350-Unnamed_360
Caption: infection (Fig. 1a and Supplementary 1). Pathway Analysis of upregulated genes showed AGE-RAGE and p5**3**  Supplementary Information 3
Genes (34): ATF7IP BNIP1 BNIP2 CAND1 CHMP6 CHTOP DCAF6 DCUN1D1 DGKG DNAJB12 EIF4G1 EME2 FARSB HIPK3 ILF3 KDM3A NISCH PANK2 PARK7 PHF20 PODNL1 PPP1R7 PTPRN2 RNF7 SAPCD2 SELENOT SFPQ SMAD4 TNRC6C TRA2B UBE2Q1 VPS11 WDR31 ZCCHC14

Column: 41598_2023_30892_MOESM3_ESM.xlsx-GSE48350-Unnamed_361
Caption: infection (Fig. 1a and Supplementary 1). Pathway Analysis of upregulated genes showed AGE-RAGE and p5**3**  Supplementary Information 3
Genes (36): ARFGEF2 ARHGDIA ASH2L BCL11A BMPR2 BTG1 CDIPT CISD2 CTDSP2 CYRIA GAR1 HASPIN HIPK2 HNRNPLL HYCC2 IFT46 LMTK2 MTF1 MVK NDUFS7 NUB1 PABPN1 PTK2B RAB31 RNF2 RPL10A SAE1 SLC39A3 TIMM17A TMEM208 TRAPPC1 UBE2B UBN1 VAPA WDR81 ZNF770

Column: 41598_2023_30892_MOESM3_ESM.xlsx-GSE48350-Unnamed_362
Caption: infection (Fig. 1a and Supplementary 1). Pathway Analysis of upregulated genes showed AGE-RAGE and p5**3**  Supplementary Information 3
Genes (35): ATP8A1 CAMK2D CBX4 CDKN2D CSPP1 DDAH2 DNAJC4 FPGS GNL2 HCLS1 KAT6A LCLAT1 MAPK6 MCM7 MYL12A NFIC NUP43 NUP88 PARVB PCLAF PHF7 POLDIP3 PTBP1 PTCD2 RERE SARNP SDHC SPEF1 TDG TIMM8A TMED2 TRAPPC5 TRMT44 USP5 YWHAG

Column: 41598_2023_30892_MOESM3_ESM.xlsx-GSE48350-Unnamed_363
Caption: infection (Fig. 1a and Supplementary 1). Pathway Analysis of upregulated genes showed AGE-RAGE and p5**3**  Supplementary Information 3
Genes (33): B3GAT3 BCKDHA CEP41 CHAC1 CLTC CLVS1 DCTN2 FAHD1 HMGA1 HMOX2 IPO7 LYST MCM4 NDUFS4 NUCLEOLIN PDXP POLR3K PRR11 RUNDC3A STMN1 STRADA STRIP2 TERF2 TMEM203 TNPO2 TOM1L2 TRA2B TRDMT1 TUBB4B TUSC3 UBAC2 USP34 ZC3H6

Column: 41598_2023_30892_MOESM3_ESM.xlsx-GSE48350-Unnamed_364
Caption: infection (Fig. 1a and Supplementary 1). Pathway Analysis of upregulated genes showed AGE-RAGE and p5**3**  Supplementary Information 3
Genes (36): ARL6IP1 ARL6IP6 CMTM6 DGKB GPX4 HDAC1 IPO4 JDP2 KAT6B KLHL22 LIG3 MAPK12 MIMS1 MTO1 NFIA NUCB2 PABPN1 PARP2 PFAS PGP POLDIP3 PRR13 PTCD3 RBM15 RRBP1 SLC2A3 SLC35F6 STN1 TCTN3 TMEM256 TMEM9 TP53BP2 TRA2A TRAPPC9 TTC14 VPS16
